Paper: PMC3312751
Source: Rummagene, which extracts columns of genes from supplementary tables. Genes are given as human symbols even where the study used another organism, and not in the table's order.

Column: 418_2011_Article_899.nxml--Primer
Caption: from rat tissues and cells according to a protocol described already (Malik et al. 20**1**)  Rat primer sequences used in this studyMC1RMC2RMC3RMC4RMC5RIL-6TNF-αIL-1βCXCL10CCL2β-ActinUBC
Genes (9): MC1R, MC2R, UBC, CCL2, MC4R, IL6, MC5R, MC3R, CXCL10
